Paper: PMC10916976
Gene lists read by software from the paper's tables and supplementary files (Rummagene). Names were converted to human gene symbols, whatever the organism studied; row order is not kept.

Column: ALZ-20-1050-s006.xlsx-Table_S2-Table_S2_List_of_75_previously_identified_genetics_risk_loci_with_number_of_DMPs_if_any_within_25_000_nucleotides_of_gene_start_stop
Genes (75): ABCA1, GRN, WDR81, UMAD1, HS3ST5, CTSH, MME, FOXF1, SCIMP, SORT1, APH1B, SLC2A4RG, ADAMTS1, MINDY2, RBCK1, USP6NL, ANK3, TPCN1, CTSB, TREM2, COX7C, SHARPIN, HLA-DQA1, TSPOAP1, BCKDK, IL34, IDUA, SPPL2A, EPHA1, CASS4, MAF, JAZF1, PLEKHA1, BLNK, PLCG2, ICA1, ABI3, EPDR1, CLNK, PRKD3, MS4A4A, PRDM7, UNC5CL, INPP5D, CR1, TNIP1, LILRB2, SNX1, SORL1, PTK2B, DOC2A, ADAM17, RASGEF1C, SLC24A4, ABCA7, FERMT2, TMEM106B, TREML2, SIGLEC11, MYO15A, WDR12, NCK2, EED, RHOH, ANKH, SEC61G, TSPAN14, SPDYE3, WNT3, BIN1, CLU, CD2AP, ACE, SPI1, KLF16

Column: ALZ-20-1050-s010.xlsx-Table_S5-Unnamed_1
Genes (742): ACTL9, CSNK1G3, KCNK15, OCIAD2, RECQL5, METTL3, PNOC, ABHD2, CIC, SGMS1, ITPA, NGDN, NFATC2IP, ZIK1, ZNF433, ART3, PLEKHN1, LSP1, METTL17, GPCPD1, PABIR1, CCNP, NHEJ1, HNRNPA3, SLC23A3, LAYN, DYTN, SHOC1, FAM234A, TRIM62, OR4K1, HDAC10, MAD2L1BP, PDIA6, CYFIP1, KRTAP1-4, MTA1, SARM1, SDR42E2, CCDC9, STAB1, GNG3, GLRX2, DNAAF8, EBF1, CD14, COX16, WDR24, S100A4, TTYH2, BANF1, CSTL1, CIDEB, SAAL1, UTS2R, ARPC5L, GPR160, VCAN, NEDD8, SSH1, ZPLD1, PRKRIP1, HLA-DQB1, OR1K1, RNASE13, CARNS1, YWHAH, OR8B2, AKT2, THTPA, CUX1, BCAR3, MRPS7, TGFBR2, PIDD1, RHOT2, NEDD8-MDP1, RAPGEF6, RARRES1, DDX10, ARID5A, TRPC4AP, NCLN, RAD54L, OSER1, RAB21, CLEC9A, VPS16, NAA30, CNTRL, TMTC1, PMF1-BGLAP, PSMC1, PRAM1, OR4K17, RFLNB, RCSD1, ZNF529, ZNF548, ZC3H18, RAB11FIP5, DTL, ANAPC16, FSD1, ZNF565, APCS, OLFM2, SLC39A2, CRHR1, RNF183, TGFB1, NOP10, CGREF1, TSTD1, C1QA, ZHX2, AMZ2, PLAUR, NOP9, MMRN1, ARG1, METTL6, GUCA2B, CHRNE, ZKSCAN2, ANKRD42, HES3, USP25, DDX47, SEMA4B, ZNF625, PCGF2, SLC25A19, ALOX12, ELOB, AFMID, PRPF6, LPIN1, ZNF512B, GLYAT, LIME1, SELP, STMN4, GMIP, HEXIM1, MAN2A2, SRP54, UPB1, REM2, HNRNPM, MRPL4, PERM1, SH2D4B, MEX3A, ZFHX2, MAPRE3, CCDC182, TPPP2, OCLN, KEL, RPL38, WDCP, SHISA8, GARIN5B, TPCN1, TAF12, PDCD6IP, ADAMTS15, CDC14B, ACER3, EML6, CDK11A, LTB4R2, KRT1, UBA6, EDDM3A, USP44, NIBAN2, MCMBP, KRTAP16-1, PRSS50, MAPK11, CHD8, ZNF500, SLC25A13, H2AC15, ILF3, OR4K2, SMYD4, OSBPL10, CBX2, CASQ1, TTC5, UBE2S, SPTBN2, TSPAN11, ZNF496, NOTO, BACC1, SPINT1, SOST, SLC4A11, WDR38, RNASE9, DELE1, FABP1, FAM120AOS, ATP5PD, MATN4, IFNGR1, GMPR2, DHFR2, JAKMIP1, TEP1, DSTN, FGD2, SIGLEC8, SLC11A1, C1QC, MYOD1, EIF2B5, SDHC, MAP1LC3A, PSMB8, IL13, SPOCK2, ABHD10, PMF1, SART1, AP5B1, ARG2, ATG10, ATP1A2, TFEC, GBP5, EIF1AD, G3BP1, AP1G2, EPHB6, SERPINB6, GGCT, CA13, AOC1, DHRS3, LACTB2, PFDN4, CALM2, LGALS8, NUP98, ATP13A1, NR5A1, XXYLT1, ATOX1, CACNG6, OVOL1, FZD9, KCTD2, FPR3, SAMD10, MRPL15, TMEM91, IBA57, MYO15B, MARVELD2, CNBP, STUB1, NFIL3, NUP160, ZNF786, PLEC, RNASE10, PRRC2B, MYH10, KLHL36, PKMYT1, S100A13, SLC35E2B, GIPC1, LTA, SLC2A4RG, VPS35L, WRAP73, HACD1, ELAVL3, SETD3, C18orf21, CACNB1, LRFN3, SSTR2, BCL2L12, MFSD1, NANP, CYB5R5, APLP1, STRADA, JMJD8, LSM14B, NGRN, PLPPR4, TMIGD2, ROR1, PRMT1, PRSS33, SREBF2, KMT2D, MTFP1, TADA3, SHF, WIPI1, PRND, SKOR1, PTGIS, DNTTIP1, MMP24OS, FABP9, CCNK, ARL6IP6, POLI, EYA2, RGSL1, NECAB3, TSSK2, UBE2V1, ZNF211, PDE4C, CTC1, HS3ST3A1, RUNX3, LRRC25, TMEM200C, SLC35B3, PPP1CB, DRC10, RAPGEF3, ALPK3, DGCR2, PDE9A, BRSK1, PSMB9, HUNK, ARL4D, EDDM3B, PCDHGB1, ERH, CBX7, SRGN, WDR90, YIPF2, ATP5MC1, APOA5, ARHGAP17, ZNF266, TUFT1, VTN, PPP1CA, RNF215, NPHS1, PSMA7, DLGAP5, NXNL1, C17orf107, POLDIP2, TMEM229B, MAPK6, ZNF416, PRPF40A, PLEKHH1, CYP2F1, S1PR4, TMED7, OR51E1, ATXN2L, ZNF423, SYT17, NHSL3, SMG6, SEC23A, TEX19, SLTM, PLGRKT, FES, RPL35, SAR1A, BCL2L1, KRT84, GAPDHS, PDCD10, KRT31, SPHK1, PSME1, SLC39A9, LYPD3, C1orf141, GABRR2, NOB1, WNT11, SHISA2, ACBD4, AKIRIN1, DDR1, PPP1R14A, SHISA7, IL11, S100A1, UBL3, TRARG1, EXOG, FXYD6-FXYD2, JADE1, CHRNA10, SLC48A1, VPS53, ZNF234, C14orf93, RNF168, ABAT, LYZ, NLE1, CNFN, SLC16A3, RAB12, CEND1, UBR4, MPHOSPH6, BFSP1, PPP1R3E, LGMN, XKR9, S100A3, ZNF831, DLD, ICAM1, SNX25, SACM1L, TOP6BL, NCK2, CCNB1IP1, TBC1D22A, MRPL52, GNAS, REC8, NDE1, STK11, LAMA5, CREBRF, ACIN1, RPA1, ADRA2B, TXN2, CPVL, CRTC3, GPAT4, KLF5, TNF, HLA-DOB, SIGLEC12, SMARCA4, TSEN2, PET100, RHBDL1, ZNF526, ITM2B, SNTG2, STRAP, TLE2, CTF1, MINK1, PSMD7, IL3, S100A5, ASCC1, SIX5, EPS8, TMC4, FAM120A, NUTM1, MARF1, KREMEN2, SLC25A22, CEP78, EIF4E, H2BC15, PRR5, CRLS1, ATOH7, ZPR1, OSGEP, UTP11, RNF157, SLC7A7, VPS26C, UPF1, TUBGCP6, BRF1, TK1, GEMIN2, TGM2, RPL19, BATF, IRF3, PANK3, PDE6H, PLCD3, KLK4, LPAR2, BBC3, CHRD, C20orf144, TMEM170B, VMA12, RPL27, OR52D1, FAM178B, SLC35E1, B3GALNT2, NELFCD, GRSF1, CYCS, IFI44L, LUC7L, NYNRIN, HAPLN1, OR52K1, SRR, SPATA46, EDEM2, OGFOD3, SBNO2, IPO8, OR5B21, IL20, APOA4, EEF2, PAQR4, TIMM29, HOXA1, FXYD6, KRTAP2-3, SMUG1, WFDC3, PLOD3, SKIL, ISOC2, CST6, CERS3, MIF4GD, ZNF425, ZNHIT1, IFI35, DR1, ILDR1, RBPJL, FKBP1B, LEFTY1, RPL39L, CHSY1, DYNC1I2, SNX5, TEX22, BCL2L2, TICAM2, CHRNA9, CDH24, SEC62, SNAI1, PTPRA, TINF2, ZNF121, ARPC4-TTLL3, SMIM5, NDUFA5, TMEM107, SLC35A1, CHTOP, ZGPAT, RNF31, LRP10, CTTN, MAPK12, MED8, NAT14, FHL3, SPINT2, HEATR3, UBE4A, PAFAH1B3, WDR91, SMG1, TBC1D20, DRC8, INTS7, LMNA, BSCL2, S100A6, TMIE, ANKS3, ASRGL1, LTB4R, SNTA1, MRPL53, APOC3, SNORC, CHN2, KIAA0408, MRC2, TAF4, NANS, ASPRV1, GJC2, BCKDHB, SS18L1, MIER3, TMEM100, NDRG2, GUK1, MAP2K1, FADS6, TPD52, MYH3, PRR19, SCGB1A1, TYSND1, IP6K3, GDPGP1, TAF1D, RNASE1, OR4K5, EMC9, FOXF2, SLC25A25, GLG1, RPS9, LRAT, CFAP97, PSME2, GTF2F2, NAIF1, FOXJ1, CCDC197, KLF14, EAF1, TM6SF1, TP73, NINL, ETNK1, RTN4R, RAD9A, DEDD2, FBH1, ARAP1, SSC5D, SEH1L, LMTK2, NPTX1, BHLHA9, TREH, MTERF2, GTPBP2, PRDM2, AKR1C8, ZC3H12D, ARPC4, PIH1D1, USP54, SPACA6, CLPTM1, HAO1, MLXIP, SERPINI1, TMEM95, CCDC138, PLXNB2, RGS16, MDC1, SEC23IP, CBFA2T2, NAXD, AK2, XKR3, ZNF777, TMOD2, OR51D1, KCNK17, THPO, IL23A, PRPF39, CCDC57, XAB2, ITK, BARX1, C1orf226, SERINC3, TIPIN, ABCA1, TBC1D10C, TMCO6, LIMCH1, CIB1, CBLN3, PACS2, SYS1, BCL7C, VSTM2L, BKGD, FBXL16, KHNYN, PRRT3, RNASEK, CCDC86, TMED7-TICAM2, COXFA4L3, PRR33, ABHD4, NSUN3, SH3PXD2A, HOMEZ, MDP1, MRPL37, B4GALNT2, STK17B, SKAP1, ATP1B3, CARMIL3, LIX1, EEF1AKMT2, KPNB1, STARD10, ASB2, IL10, FDXR, ZNF653, USP28, MC2R, AFAP1L1, DAO, PAN2, CLEC18C, GGA3, ALDH16A1, SUOX, AAMDC, LYSMD2

Column: ALZ-20-1050-s002.xlsx-Table_S6-Unnamed_1
Genes (1764): SQSTM1, CCL24, MKKS, ETS1, MICOS10, H4C3, TTC5, PPA1, SGMS1, PSME2, QNG1, PCCB, FXYD2, TIMM22, LTC4S, DUSP23, RAB34, INTS7, NRAS, TENT5C, ZNF233, OSER1, SRP72, PACC1, KLHL24, CLDN19, UPB1, TACR1, CAMK2N1, GNAI3, CDC25B, MMP14, POP4, ZNF324, ICE1, SYCP3, KDM3A, ACAP2, MEGF8, FAM177B, H1-2, TP53INP2, ZFYVE27, IKZF1, CNTROB, LTB4R, WDR1, NAT14, FBXO33, MRPL4, TMEM126B, RWDD4, TIMM10, KRT23, CHPF, HOXB3, PRKAB2, PDGFRA, CLVS1, ZNF581, QKI, ROPN1L, MFAP3, MKLN1, SESN3, RPL28, EEF1AKMT3, KATNBL1, APTX, HEY1, RNASEH2B, ATP13A1, RTF2, SHISA7, REC8, DNAJB9, TNFSF15, RAB8B, PANK2, MSANTD2, DHX9, CDKN2AIP, PIBF1, TMEM268, NFKBIE, ZNF593, FFAR1, DORIP1, BOD1, NFKBID, CREG1, CEP43, ZNF526, CARHSP1, SHF, NFKBIA, PRND, CABLES1, RLIG1, UXS1, TEX19, APBB1, LIG3, GSK3A, PPP1R2, CCDC32, UPP1, LYZ, SPATS2, CALM1, ANG, BCL6, EBF1, H2AJ, TRAPPC6B, THTPA, ZNF669, ZIK1, PIP4P1, NDUFB7, BCAR1, MYO1G, HAUS6, PPM1J, TRABD2A, PPP1R12C, STOM, TOP2B, NSMCE1, NT5DC1, KCTD18, SHLD1, RNASE11, VCPKMT, FLOT2, RMDN2, FAM228B, ZBTB2, B3GNT4, RAB28, LRCH1, INHBE, JCHAIN, TTC19, ZNF280D, TMEM130, LEFTY2, BLOC1S4, GARNL3, SEMA4D, CHMP5, NCOA2, PHLDA2, DUSP16, PPAT, DIPK1A, TTC17, ARFIP2, MTAP, RO60, KRI1, CALHM5, FAM222B, FBXL22, BCL9L, CCNB1IP1, OR4K17, ACSL3, CCSAP, PNMA1, RABGGTB, ARL4A, SMPD1, TRMT10C, LMBR1L, MEF2B, COMMD6, PHTF2, SLC67A1, FCHSD2, ZNF516, NFX1, RARS1, GFAP, PTPRK, PDIK1L, FKBP3, JARID2, REEP4, RNF212B, KANSL1L, RAB3GAP1, KCNQ5, NNMT, MANF, KANSL1, EDEM2, HNRNPC, ISOC2, VOPP1, PRDM1, MLKL, CHML, SLC25A42, CLDN23, FGGY, DHRS13, USF2, ZFC3H1, NSMCE2, PFAS, SNAPC3, LETMD1, SMC3, CDKN1C, BCL9, SENP6, ACBD6, CA2, APAF1, PRCP, RFESD, RMI1, RIOX2, IGSF9, SLC9C1, TMEM39A, DNAJC6, AXDND1, FBXO36, MPC2, KLHL36, KRTAP2-3, POLR3H, TNNT1, RPF2, TNFAIP8, FSD2, ARHGAP5, LRRC28, MLLT3, MAPK7, ESPL1, RTN4R, ADAMTS15, ERCC4, CHPT1, CEACAM18, RBM43, CXCL17, DHRS1, PSKH2, ERI1, TMEM154, MDP1, GAR1, NOL6, DACT1, CCDC182, PPP1R12A, RASA1, TMBIM1, CORO2A, H3-3A, MSH4, LRIG1, ELMO2, MTA3, PPM1F, POU1F1, MED7, TLE3, ACO1, TMEM14A, SGO1, MTR, TMEM131L, FXYD6, PMPCB, KRTAP4-12, TM7SF3, MRPL52, EIF3A, DNAJC5, EOMES, RELT, PXMP4, CRLS1, RNASE12, ANAPC16, PDHX, PRKCQ, FEM1C, RRAGA, FAM110A, CEACAM8, POR, TESPA1, COL12A1, H2AC12, KCNC4, CLU, PPP6R1, MTG2, FAM187A, NUDCD2, DMKN, ATG4D, GPR19, CACYBP, CCR5, CBFA2T2, SH3BGRL3, WBP11, KCNE3, IL22RA1, ETFBKMT, XPO7, CENPC, CDKN2B, GRAMD1A, AP3M1, SAMM50, AUH, CSGALNACT1, CEP44, ZNF561, VAMP1, TCF12, TMED7, APH1B, MGST3, RNF138, MOCS2, FGL1, CSF1, SHLD2, DEFB129, NLE1, ZMYND15, ESF1, PRKCB, SC5D, KPNA5, AMHR2, APOLD1, TDRD7, UNC45B, BCAR3, TUBAL3, DNAAF19, DMXL1, SIDT2, ZNF496, SELENON, CYP46A1, SLC25A35, MRFAP1, PTPN12, CNNM3, SLC17A5, PRSS23, ARMC12, LMNB1, SEC23B, TROAP, KRTAP2-1, COX4I1, OXSM, SAP130, PHLDB2, TMCC1, CD44, PSMD12, DAD1, GFI1, SPOPL, SEC61A1, HTR3A, C4BPB, EPN3, FERRY3, NOL8, TLR10, MARCHF3, ZBED8, NCAPG2, PSMB8, TMEM190, POLR1H, HIKESHI, CDK5R1, NXN, CREB1, YPEL2, PDE7A, DAGLA, CD48, MEX3B, MTTP, NECAB3, HOOK1, NDE1, CACNA1G, OR52D1, RNF149, TMEM167A, TTC14, CKLF, GFM1, SLC16A7, COX7A2, LIX1, EPS8, RAB30, ABR, THAP5, JRKL, SLC12A6, DARS2, PRR19, NDRG2, CYB561A3, CCT6B, UBE2E2, LONRF1, CYLD, GTF2H4, GIMAP8, PADI3, TKTL2, HOXB8, KCNG3, GRB2, THOC7, ACADL, GYS2, DNAJC22, SEPTIN9, VARS2, PRR18, ZNF582, USP16, TOPBP1, ADAMTS1, MIER1, TBPL2, RPL23A, NRSN2, CADM3, CEP76, LCT, PIGV, GCSAM, GATAD2B, TNRC6C, C11orf52, RRM1, TK2, VPS45, ANKRD49, SF3B6, HSPBP1, MYOF, CDKN2A, MIA2, H3C6, CNFN, TIPARP, FOXJ2, AGPAT5, BLCAP, SIGLEC12, SPINK4, U2AF2, LYN, SSH2, SMAP2, SPSB2, SNX2, ERCC3, ADAM30, CISD1, ZNF433, CEP170, DUOX1, OSGEP, PSMG2, CFAP54, LAPTM4B, TAP1, PCK2, PAICS, HK2, FH, WWOX, ACTR3, MYG1, DECR1, HERC3, GEMIN6, ZNF580, CHGB, SECTM1, TLCD1, BANF2, AMZ1, C1D, RSBN1L, ARID5B, RPL22, RPL34, CDC42EP3, RPTN, MRE11, TM9SF1, TPPP2, SPINK1, DAB1, SLC38A2, ZNF740, NBN, IL36G, TGFBR2, PIK3AP1, NTRK1, GPCPD1, RPL17, DHFR2, PHF12, CDCA3, FANCM, YY1, ZNF628, DSCC1, TBX2, ZNF585B, KLF7, NEMF, TMA16, SLAMF7, NEK8, SLC16A6, OR4K14, SDCCAG8, RWDD1, CYRIB, PNPLA8, INSRR, MFGE8, MAP3K5, CNIH4, KLF9, TCERG1, COX4I2, ZNF784, PSMB9, STMP1, DNAAF10, GNAS, SPATA32, TMPO, BCL11B, C19orf12, PARN, SNORC, PFKFB2, CHD7, TPM3, FMNL2, HLA-DRA, CEP250, ITK, GPR137B, BPIFB4, TENT4A, BORCS6, CKLF-CMTM1, DCAF16, RFLNB, DEDD2, SIK2, ZNF512B, CENPK, PNP, TSSK4, CCDC86, DSCAML1, CDYL2, NIF3L1, PDCL, LRP10, RAB13, CBFA2T3, PRMT5, FOXO1, VSIG10L, IER5L, LRRK1, LTB4R2, NRN1, SLC39A1, AKT3, MLLT10, OSR1, ALKBH4, ESYT2, IARS1, RABEP2, EXOC8, PTPRU, H2AC4, MARVELD2, ZNF585A, CCL26, ZSCAN22, UBL3, LXN, ETV6, H2AC13, CCDC82, ICAM1, PINLYP, ABCC12, C3orf52, LSR, ZNF75A, TIGD6, NFATC2IP, CLSTN2, ITGB5, ZNF576, HAPLN3, G6PC2, FLNB, TM2D2, KLF2, ELMO1, DCAF6, TNFSF8, HERC1, FCAMR, ZNF586, MYL4, B4GALT1, GALM, GPR160, ERMN, TMEM218, PAFAH1B2, JTB, ATXN1, CDH15, KRTAP2-2, BEAN1, NR4A2, ZBTB37, TNNI3, SETD9, MAP3K14, ORC4, ADK, FDXACB1, PRRC2C, MXI1, STRAP, ARMC5, GTF3C6, ZPBP, TIGD7, E2F3, PTPN1, ANP32A, NCR3LG1, BCL2, MYC, VAMP2, GFRA2, KRTAP1-1, RPUSD2, UBTF, DCTPP1, CARMIL1, SLC47A1, METTL9, ASCL1, DUOXA1, MIER3, KCNAB3, ZNF174, DHRS12, HEXA, TTLL11, METTL4, CCDC177, PTPA, SPAG9, SLC7A7, TMEM88, KRTAP3-3, AGFG1, DCUN1D4, SPC25, TRAM2, ZNF460, GTF2E2, ERAL1, MFSD1, LTN1, STX16, BMP3, RGS2, DLX3, MIMS2, ALG2, THYN1, MSMO1, CENPL, KRTAP3-1, HLA-DQB1, NAA38, GMPR2, UCN3, MMP24OS, CCL1, CDK17, ZNF225, NPEPL1, HLA-DQA2, PREP, ERBIN, H1-6, ACAD8, FAM110D, LPIN2, PLCXD2, DDX47, MGAT4B, PREX1, NOSTRIN, H3C1, EMC8, DYNLRB2, JHY, GMNN, HYDIN, TRIB1, NME1-NME2, TAF10, ZNF524, CRTC2, LIAT1, BCAS4, CCNT2, ARF6, CCNI, TRAPPC3L, MEAK7, PCF11, MAP4K5, DEPTOR, ALG12, KCTD11, CD164, RAB3GAP2, BMPER, MBP, HEY2, FBXO8, OR1K1, ZNF217, HCST, HADH, MAML1, CYFIP1, INKA2, DCPH1, NDUFC1, SACK1D, ADAM9, FANK1, XYLB, DUSP4, CYP1B1, CREBL2, GBP6, CMIP, TMIGD1, ZNF341, CIAO1, NUCLEOLIN, ENY2, SPEF1, KHNYN, TINF2, RNASE1, UFM1, THAP2, KLHDC9, MGAT5, SOX4, CHD8, RNF222, SELE, RHBDD2, RFFL, ITLN2, ATXN7, IPO4, GPR142, C9orf50, CD55, CRELD2, USP35, SLAMF1, C14orf93, IKBIP, CYP27B1, MBTD1, KIAA1614, MTRR, SESTD1, SLC9B1, DUSP5, PDZK1, WDR25, RUNX1, DYM, WARS1, MTMR11, SRRM5, ACP6, GEMIN2, ACTRT2, H1-4, MARF1, ANGPT2, RPAP3, OVCA2, SLC35G2, DTWD2, RANGRF, PDE4D, RPS24, PRPF6, MED17, ZNF763, BORCS8, NEDD8-MDP1, FZD4, IGF1R, GPR65, ZC3H11D, IL21R, TPI1, COTL1, CA13, IRF2BPL, POC1B-GALNT4, BAG1, TNFRSF1A, NQO1, WIPF1, EXOC5, H2BC13, FAM76B, NABP1, EED, TTYH3, GLRX5, ATP8A1, RPS21, SFR1, NIPSNAP3A, XRCC4, ETV5, SCRG1, USP5, C4BPA, CRAT, FKBP5, RHOG, FCRL6, H3C7, ZNF329, DTL, TAF1D, KDM8, PIPOX, H4C2, LPIN3, BHLHE40, ZBTB16, IFFO1, CFAP61, DDIAS, RNF31, NNAT, PPP2R5C, ATIC, SELPLG, SIGLEC5, GALNT4, ADAMTS6, AHSP, ZSWIM7, H2BC5, ZNF583, CASTOR1, CHCHD6, SLC25A51, CXCL16, SEL1L, SHISA2, FIRRM, XPO6, KRT20, TIGD4, SAMD10, MON2, PPP4R3A, ATP6V1H, NOP9, CXCR6, ZNF177, SAMD4A, ZFAND5, SSBP3, ZNF219, FITM1, CUX1, OR4K1, RNASE7, NKD1, HMGCS1, FMNL3, ADAMTS8, SNX17, ZNF575, GIN1, PACRGL, PARP2, CMAS, NUBPL, GJD3, FST, PRIM2, SUV39H2, CNOT1, TBC1D14, EFCAB5, CEP55, APIP, METTL25B, VPS37C, SEPTIN4, SCOC, NAA15, NFKBIZ, MGARP, AP4E1, MINDY3, NIPA2, CCDC73, KRT40, PRR5, OR4N5, PTPRJ, SLC16A10, MED13L, KDM1B, CBX3, SERPINB1, ZNF559, MYL12B, CPOX, NQO2, SDHAF3, SIGLEC8, C1S, PSIP1, EGLN1, CHN1, IPMK, FBXL5, MYLIP, ALDH7A1, FAXDC2, AIPL1, CCDC174, LPCAT3, PROSER1, LGALS8, SRSF7, AAAS, TCTN1, AP1M1, RFXANK, AADACL4, CENPB, FNBP1, PPIP5K2, MTMR2, DNAAF3, H4C1, NFAT5, ING2, KLHL28, ZCCHC3, PXN, RHEBL1, CALCB, CYTIP, NTRK3, ZHX3, CD109, TMEM238, FYB1, NDUFAF5, ZNF700, TRAPPC3, PRKG1, H2BC9, NLN, CCT3, METTL18, ARID1A, CEP128, CD274, TPRG1, CBLN3, TRIM35, NAPB, GPR18, PLAA, H4C5, ISG20L2, IL20RB, VPS9D1, SLFN13, TAF4, OR4K13, MSMB, AHCYL1, MAP7D1, CAMK1D, MTDH, C12orf57, APP, ZFHX2, SYNCRIP, B9D1, CCDC90B, C4orf36, CDC50A, OXA1L, CLSTN3, PIK3CA, ELOVL5, H4C4, ZNF513, CIC, BLOC1S6, SLC16A12, MARCHF6, RAD51, BTG1, CEMIP2, MSL2, SENP1, CDKN2D, TPMT, POU5F1, MBD5, CFAP68, CDKL4, DIXDC1, APEX1, PHF3, HLA-DOB, SPMIP7, MAP3K1, CFAP141, CHST11, SSTR2, CNTRL, CCK, CENPF, MSI2, RPS14, CHMP3, RPS6KB1, TRAF1, PLXNA2, SS18L1, FASTKD3, KIAA0232, PLCG1, ARL6IP1, ANKH, TRIB2, FYN, PGAP2, IGSF6, NETO2, CCDC13, PRR5L, OR4L1, THNSL2, AP3S1, RNASE9, NTMT1, TMEM253, FAM3C, ZNF416, FAM177A1, NUP98, DDX39A, ABHD4, IL4R, WFDC3, ARHGAP27, HRNR, CD19, IGFBP4, SEPTIN7, PTPN2, DTD2, CCDC83, HELQ, H3C2, MYO1D, TRA2B, IRF2BP2, H3C8, CHSY1, ZNF544, TEP1, MCM6, DEFB116, DOLPP1, JAK2, TSFM, RGS16, LHX2, SPRTN, EMG1, ZFP36L1, TMED7-TICAM2, MAT2B, CD6, ATN1, UBC, GATAD2A, SPACA6, FNBP4, NME2, ARMC8, MAP3K10, CST11, CSTL1, LRRC23, GPR135, UPP2, PYURF, FAM187B, PRPH, TRIO, KRTAP2-4, MRPS18C, TMEM263, RNF144A, DEDD, DDR1, SUN5, LPP, HMGXB3, AVIL, ZBED11, KLHDC10, VIM, TENT4B, MIS18BP1, AJUBA, SGTB, PYCR2, S100A11, SELENOS, POC1B, IRGQ, PSMA7, AP5M1, RBM19, XKR3, USP28, REM2, BRD7, SLC25A3, MRC2, L3MBTL3, OMA1, SDR39U1, GPR107, CH25H, DCXR, CRYAB, TPP1, AURKA, NENF, KRTDAP, GSK3B, EIF4G2, MCM8, CAPN7, CHMP2B, ASPRV1, NEK10, TIGAR, NOD1, DPH1, APLP2, ACAP1, OR4K5, LRRC43, VPS18, MFAP4, METTL1, H1-1, CX3CR1, CUBN, NELL2, TPM1, CGN, SNX14, TMEM123, AKTIP, GGA3, ZSCAN32, RWDD2B, RNASE4, APCDD1, RFX8, PSME1, RHBG, BNIP1, TRAPPC1, PNO1, FOXN2, IQUB, TOP2A, CCNG1, CDC6, STMN1, NSUN3, TRIM2, NRL, FOSL2, ZNF234, CNNM4, ARFGEF2, RFXAP, P2RX3, TRAPPC8, SNX20, SH3PXD2A, PSMD7, CLDND1, TRAPPC11, ALG9, DCAF11, AAMP, LIPG, PTK2B, CDK4, GLDC, SLC1A2, TNFSF10, PPIL3, TNFRSF19, PHACTR2, ACIN1, FXYD6-FXYD2, RDH14, CCNK, CHCHD2, CRIM1, PKDCC, TRMT6, PCSK7, ZDHHC2, SELL, RTTN, MTMR4, SPOCK2, TMEM60, MICAL2, ZNF428, ATP2B1, CFAP119, KRT28, MAML2, PABPN1L, YOD1, HSD11B1, RACK1, SIK3, NCAPH, NCOA6, TUBD1, DNTTIP1, GLUD1, MGME1, RNF43, RSPH3, CXXC5, TRIM7, RASGEF1B, ATG10, MAGEL2, CD200, PHB2, RRBP1, MR1, PNISR, EDEM1, CMTM2, PPP3R1, SLITRK6, HSPA14, LEFTY1, KRCC1, TRIP12, DHX35, TMEM127, C1QL4, SACK1F, PTPN6, HIC1, CALHM4, PFDN5, PPWD1, METTL25, CREB3L4, GADD45G, MTBP, DENND4B, ACAD11, MRPS7, RPS27, ZNF639, FDX1, DSE, TOGARAM1, AP1G2, ZNF559-ZNF177, ANKRD60, NPHP3, IL10RA, FLOT1, RAPGEF1, NGLY1, SYT4, OR5C1, SF3B1, MCPH1, MARCHF8, ERF, TMEM230, DNAJC5B, SSC5D, TMEM158, TOGARAM2, CSDE1, PRPF39, NCK1, MAP9, ZRANB2, CENPP, FAM131C, KCNK1, LSM14B, CAPSL, ENDOD1, TRIM41, ZNF211, MLC1, BARD1, TIMM10B, OVCH2, TMEM121B, THBD, PIGY, ADRB2, UTP18, SLC44A3, UPK2, TTC32, AHCTF1, PPID, USP48, SDE2, ZNF497, PEX26, CHMP4A, TMPRSS6, ABCA1, RABGGTA, NR4A3, MARCHF9, UTP3, RARRES1, OSGIN2, PARVB, ITGA4, H4C7, CDNF, DEGS2, FOXF2, FNIP2, SUSD6, SEZ6, SLC35B2, RHOC, DNAI4, KRABD5, ACOX2, DLG2, SPATA20, RNF207, PLEKHF2, NPY4R, MAP3K12, ABCC11, ACTL10, SSR3, KCNMA1, STAM2, SRSF11, SLC24A3, SNX5, SUPT16H, NXT1, SPINK2, CHD3, MB, FOXR1, NSD3, DIS3, NDC80, PTPN4, ZNF276, DCTD, STK38L, LYPLAL1, TMPRSS13, RAD51AP1, SEH1L, HNRNPK, COX7C, ARSG, WDR64, MAP3K19, CD83, ARHGEF40, ILK, IRX3, UBE2S, TMEM170B, EML1, AZIN1, NUAK2, CCNB1, NUDCD1, ADPGK, CIDEB, CECR2, CST9, NME1, FAM114A2, DLEU7, ATG12, HNRNPA2B1, ABCB5, ARFIP1, PAH, DHRS3, STAG1, ARID1B, CALHM6, SMARCC2, SLFN5, MAN1C1, MRPL13, GAB2, GAPDH, TMBIM6, CEP57, PCMTD2, PPIL4, TP53I3, CARMIL3, NOB1, EMC9, PAFAH1B3, MDH1B, PNN, CPED1, IFNLR1, CIPC, ZHX2, JADE2, MYSM1, SOX12, ZNF133, PGAP4, ERAP2, PSMD5, RAPGEF2, SLC39A2, EDDM3A, LRAT, CSAD, OBSL1, GTF2A1, CCND2, VILL, FTL, SEPHS2, CHD1, BRSK1, CXCR5, CCNE1, KRTAP4-6, MLPH, ARHGAP10, FMNL1, TICAM2, CCT2, MS4A6E, TMEM138, TRDMT1, SLCO4A1, PAQR8, CETP, KIAA1217, LCP2, DOCK8, RAP1GDS1, C12orf60, UCHL3, NKX3-1, RARA, TAP2, GARIN3, UBA5, TBC1D2, NANOS3, RMND1, H2BC12, DRD1, HOXB9, RBP5, ERI2, PNKD, ASAP1, HAPSTR1, ANKRD44, CYP2R1, FAM216A, PEX5, SYNM, SIGLEC14, MBD2, SMCHD1, ECHDC3, IFT74, SMG6, LARP1, SF3B5, FBXO11, C20orf96, OR2H2, KLF3, SEC61B, EFTUD2, BACH2, LRRC4C, JUN, UBE2E3, TYROBP, HLA-DQB2, PFKM, TTC9B, ASCC1, CDK13, EN1, TRAF4, SEC23A, MXD1, PLEKHB2, RBM38, MYBL1, MAPK1, STH, ANKRD46, JADE1, SLX4IP, ATXN2L, KIF26B, INTS4, LONP2, OR4K2, FOXP1, TCHH, SKIDA1, DDX20, MND1, TTC23, KCTD21, CCDC59, MTF2, NEDD9, APMAP, MBOAT1, ATL1, TSPYL4, FASTKD2, CAPZB, CRBN, OR6S1, MTERF2, PCM1, UCHL5, SLC45A1, CDKN1B, SETD3, PLK2, ARMC2, PICALM, COMMD9, SP9, ZNF383, HDHD5, PIEZO1, NEK9, ENDOV, SORL1, WIPI1, NHLRC3, DOK2, CYB5D1, NUP153, SNRNP27, SIAH1, SLC9A8, AFF1, ISCU, NRCAM, H4C8, EFHC1, KIF27, WASHC5, COG1, MICAL3, NAP1L4, RNF186, CNOT8, RAB4A, GLCCI1, CSTF1, ZMYND8, C14orf119, TMEM198, METTL16, CCNP, ZNF121, FAM168B, DHX32, LRWD1, RNF214, MPC1, PLEKHM2, EIF2B4, LEKR1, TRMT10A, NR2E3, BORCS8-MEF2B, SSRP1, H4C6, GRSF1, PARP8, AASDH, LHFPL7, RNF40, SEC61G, YEATS4, NCAPG, IER3, POU3F2, USP7, INPP5D, TIAM1, OR2V2, DNAJA1, POLR3A, BUD13, MYD88, ASB15, CTDSP2, ZNF835, C6orf62, C3orf49, RPS6, CRNKL1, NUDT7, SF3B3, RBBP8, SMU1, RRP8, SNAI1, SOCS3, LDLRAD4, POU2F2, PDZD9, GPN3, ZBTB18, TSHR, H3C4, TGM1, H2AC7, EXT2, XRCC1, IRF9, H2AZ2, CCDC106, CDH24, NEDD8, NXPH3, ACAA1, TMCO1, OR56A1, FNDC1, PPP1R21, C20orf144, GPR61, TMEM98, RAD18, SLFN12L, GCH1, KBTBD2, HOXB6, RNASE13, FIZ1, MMADHC, HMMR, ADI1, POGLUT1, RNF20, COG4, ZNF491, CAVIN1, MICOS10-NBL1, PYROXD1, KRTAP1-3
